Paper: PMC8727130
Source: Rummagene, which extracts columns of genes from supplementary tables. Genes are given as human symbols even where the study used another organism, and not in the table's order.

Column: ECAM2021-4512755.nxml--Key_target
Caption: 10 target genes ranked by the degree in the PPI network are shown in **Table 5**  Key target proteins of ZRYZD acting on UCTP53VEGFAJUNCASP3ESR1PTGS2MMP9PPARGBCL2L1CASP8
Genes (10): BCL2L1 CASP3 CASP8 ESR1 JUN MMP9 PPARG PTGS2 TP53 VEGFA
